Paper: PMC9297641 (part 51 of 92)
Source: Rummagene, which extracts columns of genes from supplementary tables. Genes are given as human symbols even where the study used another organism, and not in the table's order.

Column: 12920_2022_1306_MOESM3_ESM.xlsx-GO_gene_sets_used_in_the_GSEA-Unnamed_124
Caption: Additional file 3. GO and KEGG gene sets used in the GSEA
Genes (1083): GALE, NUP62, RFX3, NR1H4, ITGB2, ATP2A1, NIPBL, AP4B1, CPSF2, PEPD, RNF168, TP53, FOXP1, PCDH11X, PIK3C3, STAR, BRIP1, HELZ, AQP6, DICER1, LTBP3, WNT6, ERCC2, HSP90AB1, SH3PXD2B, HOXD13, ATP1A3, APC, MORC1, VAMP3, NRBP1, TTC8, CDC26, HBB, GTSE1, BIN2, PTBP2, RTEL1, LDOC1, PAK3, FZD5, SOCS1, TNFRSF1B, HSF1, OGT, SFRP1, SLC22A4, RABGEF1, HS6ST1, SMARCC2, POLR1C, TRRAP, XPO4, MTHFD2L, IKBKG, TGIF1, VPS72, NSD1, SHC4, PLA2G6, FHL1, GSK3B, NR2F2, PIGK, TICAM1, PSMC5, ERCC4, CD36, MRPL18, CDK5RAP2, PKIA, EXOSC9, TRPM4, CHMP5, GNA11, NSUN2, SDHC, LAS1L, TNF, GFRA3, HDAC4, CDT1, TBCD, RGR, SELP, IGLL1, DTNBP1, YY1, AGPAT2, OR52E5, OPA1, ZYX, PGM2, DHX37, SAMD9, MCFD2, UBA52, HRAS, PFKM, ZCCHC8, WDFY3, GSTP1, S100A12, PYCARD, PAK1, GSK3A, GLUL, NR4A2, PI4K2B, MTFMT, MFHAS1, NSL1, EIF2AK1, SCRIB, NTRK3, STK3, RPS20, GUCA1A, MMP1, PRNP, PKP1, ADAM17, TIMM8A, IER3IP1, INCENP, YARS2, RAC2, SLC25A1, RNF113A, MECP2, SERPINE2, SNX30, LZTR1, DGKE, GORASP1, FOXP3, BIN1, NLN, LIMK2, DISC1, RIPK1, BIRC6, DYRK1A, PSMA4, MYO1E, MAP2K1, TRAF3, SREBF1, NUP88, SERPINB6, SCARB2, SLC12A6, SH3GLB1, SLC35D1, XK, CAMTA2, PLCE1, PODXL, RPS29, GAS2L2, SLC22A13, FANCC, SLC16A2, VPS4A, NAPA, SPAG16, ITPKA, LCK, GTF3C4, P2RY12, NOL3, CTAGE6, GYS1, PTPN3, COL7A1, HSPG2, MYO10, CD33, TRIM32, PAFAH1B2, COL4A1, IDUA, CYP1B1, RERE, ATP6V1A, FGF23, PARP9, ADAM15, ARHGDIG, TRPV6, SHH, NTRK2, PDCL3, ARF4, SMARCB1, GNAI2, SUPT6H, AAAS, FAT4, RMI1, F7, CAB39L, TAP1, LSM7, PPP1R9A, PRPS2, KCTD1, HBD, WDR81, SYTL3, CACNA1A, DHDDS, MYOD1, TBP, CACNA1H, IL12A, TMBIM1, POMT2, PSMB2, SRY, UBQLN1, TRIM8, ABCB11, UGDH, BRD4, SPINK5, TBCE, UBE3A, TSC2, PPP2R5C, TGFBR2, ARID1B, COG1, NONO, PDGFB, RPS27A, ACTG1, LONP2, PIK3CG, IKBKB, VPS11, RPL10, MYCN, PRKCA, FUT7, PDGFRB, RHOBTB2, PBX1, PNPT1, PIGT, DMXL2, UBE2N, NDFIP1, ALDOA, ZFP36L1, SLC29A3, P4HB, PAFAH1B1, PSMC1, PEX10, CASP8, KCNJ13, ECM1, MYD88, MDH2, PYCR2, PTPN14, FASN, GDI2, HSD17B4, ING2, POLG, SGCG, FXYD3, NAGA, PIP5K1C, PSME2, MYB, OTX2, IFNG, PPP2R2A, TRIM68, A4GNT, ADAMTS17, ITGB1, ANXA2, STK39, RAD51, MKRN3, ELOVL4, CTR9, CLPB, FBXW7, PSMD4, BET1L, GGA1, IL1B, SART3, B3GAT3, GABRA4, TEP1, MAD2L2, BMP5, XPA, RNF20, SNX6, AVP, TESC, MME, GPRASP1, ARRB1, RFWD3, ATP11C, PLAU, NUP98, BBS2, PDGFRA, GOLPH3L, CACNA1D, TBC1D17, HBP1, RB1CC1, APRT, CACNA1I, SIM2, BGLAP, VIM, MAN1B1, PTPRR, C1QBP, PPP3CC, DLST, C12orf57, PSMB3, HMGCS2, WNT3, TREX1, WDR26, LEP, TTLL1, PRDM5, ACHE, ILDR1, ARHGEF1, PKP4, PLA2G3, BTK, PTPN6, RNF8, PIK3CD, CALR, BMP3, LHX1, PEX14, MAPKAPK3, FGB, MRPS14, LMOD1, SPINT1, TBL1XR1, INSR, CAPN3, BAP1, ASNS, PDHB, INS, B2M, LAMB2, FURIN, CKAP5, GRIK2, SCO1, PERP, PIK3R1, ITGA2B, PLP1, NPHP4, PRKCQ, CUL3, CLDN16, MCCC1, PEX11B, TMBIM4, AP3B1, HMGB1, BSG, HYAL3, P2RX1, PPP1CA, HDAC1, COG5, CACNB3, TRIM21, SDK2, CDKN1C, FBXO4, RPS18, EVC2, PISD, ARHGEF18, ATRNL1, JPH3, KIF11, SLC24A1, GLA, WNT7A, JAG1, KCNS1, PTTG1IP, COMT, RPS28, ATCAY, PYGL, FLNB, SLC39A13, ENY2, ROCK2, IL7R, EIF2AK3, POLD1, ACTL6B, JUP, GBA1, LAPTM4B, HIP1R, MPL, GPR68, HINT2, GNE, RGS16, GNB3, NR0B1, L2HGDH, TIPE2, GNAQ, LRRK1, SMARCD3, TPR, RUNX1T1, PPFIA1, MAD1L1, MGST2, LEPR, ANTXR1, SH3BP2, TYRO3, FADD, COX15, RPS3, RHOA, LAG3, KRTAP1-3, TICAM2, ITPR3, CXCL10, DDX49, PELI2, KIF23, KLHL7, DUSP16, CD3D, HSD17B6, PDC, HTRA1, ACOX1, APP, BRCA1, LIPA, ABHD8, NPFF, RPS15, FGF17, BDKRB1, GNPTAB, RNF148, HPD, TMPO, EDARADD, GIT1, CTNNB1, SNX19, ACVR2A, MVK, INPPL1, GRIN1, CDKL5, ADA, PRF1, RBM10, SAR1B, MTUS1, IFNGR1, AKT1S1, RXRA, IL18, THAP11, KRT16, FGFRL1, FRZB, FREM2, CHMP6, SELL, RAPGEF1, NFIX, SETDB1, ZNF81, BCOR, TREM2, OSGEP, CHD7, IFT57, OR4K13, RIN2, EXOSC4, HSPA2, LRRC8A, GATA4, TINF2, PLCB4, GNB5, PHKG1, WT1, NODAL, PSMD12, TSC1, CAV3, ATP6V1G1, THOC3, BCL6, IRAK1, MYH3, EMD, MRPL14, MAX, TYMS, CD2AP, GNAT2, TRIM24, ZSWIM6, UBTF, MAPK7, CTCF, RPL11, PIP5K1A, PLEKHA4, PCNA, TGFBR1, DHX38, NOTCH2, NPTXR, GBF1, D2HGDH, SOX10, PGM1, ATP2B1, SLC6A8, DYNLT1, RDH12, PSPC1, B3GALT6, FANCG, IFI16, PHOX2B, MCC, IL6ST, WNT10B, SLC1A5, MMP17, IFT80, MAPK1, PMAIP1, CHN1, PIGG, PRKAR1A, GNAS, RPL23, HSPB7, MAT2A, SEMA5A, CAV1, PSMD2, PIK3CA, THBS1, AXIN1, C3, CCDC8, SGPL1, STAT3, TAF1, TOR2A, OR8H3, FRG1, RIF1, TAS2R41, SEMA5B, ARX, PML, HACE1, RPGR, SRF, CCR2, TCF4, ABCD4, DGKZ, CLEC4E, WAC, RUNX2, STT3B, STK11, LCAT, PTPN12, USP21, IL15, TWIST2, KIF3B, WDR73, BSCL2, NFKBIA, NFKB1, EFEMP2, GPSM1, PRPF19, PPFIA4, RAD1, RPS15A, PINK1, BTRC, GDAP1L1, SPAST, CEP57, NDN, TCOF1, NDE1, MUC5AC, XYLT1, AGTR2, RNASE6, ULK2, MYO9A, KEAP1, ZNF45, NTN1, NHS, RND1, ATP8B1, TTN, MAPK11, SCN1B, NBEAL2, HMGN3, SORBS2, FRMPD4, ATF7IP, PIK3R5, LATS2, FASLG, FANCM, PIGH, CD19, HK1, SCN9A, SDCBP, CLDN1, DLL1, CCND2, DKC1, WNT7B, POU6F1, CREB3L1, PLXND1, GUSB, HOXA2, RFT1, LRRC14, CGB7, DAG1, SLC25A5, STX12, ST8SIA1, SNAP23, ATP13A2, P2RX5, ABCC9, SOCS5, EXTL3, LDLRAP1, FBXO7, SNAP29, NDRG4, KCNIP2, ACD, CA4, SMAD3, CANT1, SEMA6A, PTN, ALDOB, PGM3, BCLAF1, TWIST1, IFNA4, NRAS, IPO13, GRIA2, ARID1A, LTBP4, CCDC66, FZD7, MAP3K7, GBP2, STMN1, TOMM7, TRUB2, WNK3, PLCG2, RAD21, CAT, VANGL1, ZC3H12A, COQ5, PLA2G2A, INTS1, PDPK1, LIMA1, GNAT1, HMGCL, RAD18, GABRG3, SRP54, CTBP1, FASTKD4, ATP2A2, CAMK1, PDHA1, ATP7A, KIT, VDAC1, PDE3A, EDA, VPS4B, C1GALT1C1, KIAA0319, NEK1, ELAC2, BMPR2, VANGL2, PIN1, RAF1, UBE2D2, PKD1, HAP1, RPS17, GNRH1, SP3, PICALM, CA9, AIM2, SERPING1, WDR1, FOS, GREM1, PIK3C2A, HDAC6, LMNA, TFPI, CXCL12, TRPM2, ZBTB20, THADA, WBP2, CUBN, PSMD11, NUCB1, CLK4, SMARCA2, BCL10, NEGR1, PLK4, SCD5, AP4S1, LINS1, ATP1B1, PPCS, HOXC11, PRKCD, UGT2B7, UMOD, BARD1, DDX6, FLNA, TNFRSF13C, THAP4, ACADVL, SYP, PARD3, ABCD1, GALT, QRSL1, KCNMA1, MAGOH, PTPN1, ELN, KIF1C, PHB1, COG7, TIMP1, ZFYVE16, ACTB, CD96, HIF1A, RICTOR, RBL2, BDKRB2, VAMP1, FRMD4A, NFKBIZ, AQP1, SLC44A4, CXCL14, LAPTM5, SMCHD1, SLC9A1, ELOVL6, IFT140, PCCA, ANK1, MYCBP2, B4GALT6, TNFSF12, APEX2, PECAM1, SPTLC3, MMP8, PPARA, LRP6, RPS6KA2, MRPL12, MDM4, OR51Q1, TAF13, HCFC1, CCL21, PSMB1, ABL1, RPS27, GSTO1, RNF125, TERT, LAMA1, SART1, BUB3, GUCY2F, DDI2, EXOSC2, PPP2CB, MAP1B, MTA3, PLXNB2, BAG5, SORD, SPINK6, AMMECR1, GLI3, STYXL1, BRSK1, STIM1, SLC25A24, SNX17, BST1, IL5, CARD9, B4GALT1, TFB1M, RFXAP, ZFX, PPP1R16A, RPL15, SMAD2, TAF12, LSS, SPTA1, CLCN4, NR3C1, RDH11, CALCB, USH2A, SDHB, CACNG1, DDX11, BAK1, L1CAM, MYH9, B4GALT3, VPS13C, GPR143, MEOX1, NUMA1, LRP5, EED, COP1, LIN7B, SVIL, DNAJA1, CLMN, ICAM2, STAB1, SMPD3, NPHS2, MEF2C, KRT18, MMP2, ITGA3, TP53BP1, CORO7, PRPS1, HLA-DPA1, PRDM1, MINPP1, DCPS, IGF1, DCHS1, GRM2, ASH1L, CSTB, FOXRED1, BCKDHA, PAN3, AIP, PSMD9, RRM2B, ATP2B3, RLBP1, APOL1, GTF2H5, TSEN34, SLC5A6, LRP1, MTMR2, EEF2K, SLC25A12, MYOCD, SRC, DYNC2LI1, EMG1, KCNAB2, MID2, TBC1D3C, NEUROD2, RORC, ATM, ZNF41, NTRK1, SLC10A2, ATG16L1, CCL5, PLK1, PXN, PDSS2, HLA-B, WNT2, RAB43, PPP1R15B, ANK3, DYSF, HTR2C, IFT172, TNFRSF18, KRAS, PCM1, BEX1, RNGTT, RABGGTA, COPS7A, USP34, ORMDL3, ITGAD, NUS1, MNDA, MED25, CERKL, PPP1R3D, TDG, SIN3A, ACTN2, KEL, GATA1, SLC10A3, AACS, DOCK10, MAP3K15, LGALS1, POLE, SNX1, SQSTM1, TBXA2R, SLC27A6, IGHMBP2, CD276, ARF6, GNL3, MPZ, PPARG, CREBBP, MIF, BCL2, SPINK9, CRKL, ENPP1, PIGY, PEX19, GLB1, OR2L8, ATXN2, CACNA2D4, AGPAT3, CUL7, VPS35, RDX, SCML4, ARL3, PPP1R16B, RAB3GAP1, TGFB1, CDH22, PTPRC, BTD, SLC25A4, RPS5, ARNT, SP5, ALG13, MSH2, SLC9A9, SMO, HBA1, ESPL1, IL7, PACS1, PFKFB4, SLC35B2, PRKCZ, MRPL46, GDI1, DDX28, SOD1, PDZK1, DGCR2, ERCC6, NKD1, ABCA4, LSM14A, TNNT2, GIPC1, SMAD4, TRMU, PAG1, PTPRZ1, TFRC, TACR3, NT5E, PARP12, LIG4, RBBP8, SIRT6, KLC2, SLC12A2, KYNU, TAF15, MAPK10, ZAP70, GALK1, DONSON, MAPK3, RAPSN, JAK2, SIRT7, ATXN1, WAS, SLC30A10, KCNE1, EBF3, DMRTB1, ZIC2

Column: 12920_2022_1306_MOESM3_ESM.xlsx-GO_gene_sets_used_in_the_GSEA-Unnamed_125
Caption: Additional file 3. GO and KEGG gene sets used in the GSEA
Genes (1085): GRB10, SART1, HTRA2, KRT18, CCL2, PIGA, SLC6A9, ACVR1, TXNDC5, ERCC4, SMS, GMFB, DDX49, PSEN1, BRCA2, SLC7A10, FANCA, PKP2, BAG4, MED12, SULT1B1, HDLBP, EFNB1, CASP1, RPL10, OAS1, ITGAE, FASLG, ABCA1, FKBP1A, SPIB, SLC9A1, MMP19, MGAT5, ATXN2, CDK8, ATP6V1E1, RYR1, IFT80, EPB41L5, RRM2B, PEX10, PTEN, RP1L1, C12orf57, DHX37, PIGY, PSMC6, SLC12A4, PDE4D, NR1H4, LILRA5, SLC28A3, RSPO3, PSMA5, RTEL1, AK5, ERAL1, SOX4, IKBKG, RPS6KA3, CCND3, NPM1, MMAA, PIK3CA, ENPP1, LIPK, GATA3, TTC8, HBE1, SLC25A5, NPHP1, CHRNA7, AIP, ELOVL7, AK2, SLC67A1, GPS2, RHOT1, MAOB, CALM1, MEF2C, EIF2B4, SMARCD3, MKS1, SREBF2, C1QBP, PPARD, PARK7, DLG4, NFKBIL1, WNK2, COL4A1, NEDD4, UBE2D3, TNFSF9, CHFR, HESX1, SUPT6H, SH3BP4, SLC12A2, CDK4, MEFV, GABRD, PCSK4, IFT172, RPS6, RPS15A, SMO, GATA2, SOCS3, ITGB1BP1, TSC2, POLR3A, STAT1, SFRP2, GALNS, CASK, B4GALT1, ZNF398, PRKCQ, COG4, WT1, KCNH2, SIRT6, PRKG1, RELN, RAB23, RBM10, PKD1, CCNL2, MID2, EIF2AK1, ADA, RBM25, WARS2, HMOX1, THRA, IFNG, PIK3C2B, PTPN4, HLA-DOA, GDI2, DST, CSTA, MARS2, RNF14, GBP1, INSIG1, LDLR, MAP6D1, OR2AK2, RYK, SMOC1, STAT5B, PEX6, TRIM45, EPB42, BGLAP, CDKN2B, LMBR1, TERF1, PAFAH1B3, HTR2A, ARF6, ACTN2, SMARCAD1, LEMD3, RGPD4, MAN2B1, KMO, GTF2H5, CCL20, RPS6KC1, DPF2, CRIPT, PRPSAP1, PLOD3, FKRP, ERCC8, TCF7L2, PPP2R5A, PUS3, CEACAM1, BARD1, ERCC6, ABL1, GUCA1B, DCAKD, IRS1, GDF5, RPS29, GNAO1, FOS, RAB9A, G0S2, NRBP2, SMARCC2, NUP98, BMAL1, DCHS1, PDGFRB, SIGLEC5, INS, COL2A1, MYL2, TRAT1, MIER1, CTDP1, RPS7, INPPL1, DMXL2, ATP6AP2, ALDH3B1, DMD, VEPH1, YWHAH, WDR35, MKRN3, IGFBP2, TRIM61, P2RX3, TP53BP1, HSF1, MMP14, L2HGDH, MMP3, PTPN11, RMI1, ARK2C, IGLL1, SLC24A4, RPS19, SATB2, MCM3AP, ATP6V0D1, KHK, PCMTD2, ATXN10, CUL4B, MIB1, FZD8, IFT52, TAF9, PIK3R1, ERCC2, ZNF205, FDFT1, GPR35, PKIB, RPS10, PEX11B, NPHP3, KIF7, ITSN1, BACE1, YARS2, DMPK, TPP1, C3, DNAJC13, TERF2, TRAF3, RPS27A, CACNA1H, TREX1, AMMECR1, TRIP11, PIGG, PARN, PDGFB, NPC1, KCNN2, SEMA6B, PUS1, UGT2B17, SLC2A3, COL5A1, SIRPG, ZC3H14, PLN, ACHE, PEX5, GNAZ, CLDN9, ITIH1, GAPVD1, MFN2, ACTG1, SLC25A31, SON, ITGA4, NSUN2, SH3KBP1, KIF1B, ACP2, JMJD1C, POLD1, EXT1, F5, PRKAA1, FGFR3, NUDT2, RNF10, PPM1F, APCS, IRF1, NANOS2, ATF4, NONO, ADAMTSL2, STIM1, GDI1, RICTOR, PIK3R2, APOA1, PPM1B, PICK1, CD38, REN, ENTPD1, HTR3A, CD33, NPPA, TRMT1, RAC1, TATDN1, BST1, MTX2, DENND1C, MN1, ODC1, OR11G2, SIGLEC6, SEMA3E, PMM2, NPTN, KIDINS220, STAT5A, CDC42, DYNC2H1, NDUFS7, MESP2, ANXA6, WNK3, XRCC5, PTPRJ, AIRE, SLC2A1, GNB1, FGF17, NOTCH2, PLA2G10, FZD5, GBA1, SPTAN1, PANK2, ZBTB16, MYH6, CCND1, PDLIM3, CHAC1, APLN, P4HA1, CRKL, MYCN, DLL1, PIPOX, CD3E, UCHL5, OSM, GLI1, SMAD6, MYO9A, PICALM, HLA-DPA1, PRNP, TAPBP, TUBB3, CD81, ABR, SHARPIN, CCL23, SNPH, FTSJ1, G6PC3, SH3PXD2B, RAB8A, GAK, VAMP1, OXTR, LMNA, SRC, JUN, AHSG, DGKE, AXL, RPL30, ARL2, TBC1D20, BFAR, COL6A2, VPS33A, TSPO, CAMK2G, STXBP4, HIVEP2, FYN, TINAG, GSK3B, SMARCB1, VPS26A, HLA-DQB1, TNFAIP3, SLC9A9, NR1D1, LSM8, PEPD, ELMO2, ICAM3, SDF4, ADIPOR2, EHD3, USP47, RNF168, LTA, IL10RB, DYNC2LI1, P2RY10, WDR4, RASD1, DVL1, STAT3, UFM1, LATS2, HOXA4, CHMP5, CPT2, IER3IP1, FFAR2, SNX2, PHKA1, BAX, FANCG, PIGS, RIPK2, ENTPD7, PPP1CB, KCNJ2, RFC2, MAP3K7, DDX56, RUNX1, SULF1, ZSWIM6, AQP2, SERPING1, RFXANK, ZDHHC9, IFNW1, PPFIA1, ZDHHC14, ZFP91, PADI6, TCIRG1, MAP3K12, MTAP, ETHE1, PRDM5, CAD, CD28, PPP1R1B, GART, EXOC8, GABRA5, SLC1A3, AURKB, AQP1, ARHGDIA, COMT, NRP1, PSMD10, FOXB1, SNCA, ZBTB20, ZP3, CBS, UBE2W, TEK, CD96, GRB2, PFN1, ATP2B3, YOD1, SLC26A6, POMGNT1, MAPK1, SEMA4A, LSM4, ADARB1, ITPKB, NFE2, CTCF, ATP6AP1, GRIK5, MAP2K1, CBLB, SELP, GNL3L, BST2, CCL8, SYN2, MVK, CLTC, TCOF1, TMCO1, SEMA7A, APOL1, PRCP, HSPD1, SARM1, P2RX7, TGFA, RUNX2, RTN2, PTPN2, TAF15, SDHB, PJA2, SET, IL7R, FLRT2, PURA, SOX10, SSR4, SMPD3, LMNB1, TMPO, AGPAT4, RPA1, BTK, TLR9, KIF15, PSMD13, THBS3, WDR73, SH2B1, PLCB4, PRPF4, MEIS2, KCNB1, ATP7B, TNIP2, MUC1, PLCE1, GRM4, UBE2V2, OGFOD1, ARRB1, NLGN3, COL9A3, AP3B1, RAB3D, HOXB1, PRKDC, MSH4, KLHL5, ATP6V1B2, ITGB8, PYGM, ITGA3, SCAP, PSAT1, JAG1, PQBP1, COX6A1, NDN, AHI1, VNN1, NDUFS1, TUBG1, SIN3A, GALC, IL18R1, RSRC1, SCT, MCFD2, PRKCD, MYC, PIK3CG, HSPA1A, BMP6, CA2, BAIAP2L2, WDR19, MEOX1, SMARCA4, FH, WNT10B, PAK1, ATAD3A, ZC3H12A, TINF2, NFKB2, BAG3, TCP11, TRIM39, BSCL2, EP300, ACTL6B, STAR, ATP6V0D2, BCOR, PIK3C2A, SRF, PTX3, BBS7, CCS, KLC2, SLC29A3, LRRC32, IFT54, DDIT4, LTBP3, HMGB1, ERBB4, STS, TNC, DMRTA2, GNG8, ARRB2, GSN, LIMK1, NR4A2, PTPN22, METTL3, HSPG2, SYT3, CITED2, TICAM2, TXN, MYO10, PELI1, MGAT2, ASNS, OR5T3, PSMD5, HYLS1, MUSTN1, FANCD2, POLR3B, LMAN2L, ALDH4A1, TCP1, DHH, DUOX1, CACNA2D2, SLC12A8, TMEM100, TBX21, ARID1A, TUBD1, CNOT6L, CUL7, CLCN4, CLEC2A, CHMP2B, CD36, INCENP, PBX2, NRAS, PRPF19, GTF2E2, ATAD2, SLC2A8, PPP3CA, IGF1R, LIF, SYT15, EXOSC10, UTRN, ADAM17, KCNMB3, AP4B1, GCLM, PPP2R5D, SIRT7, FHOD1, MAP1LC3A, PLCG1, MAS1, SCN4B, SMAD4, NID2, NT5C2, SRMS, AEBP1, TLR7, SLC35C1, WIPI2, SLC25A26, NSD1, ZNF683, FANCL, PHGDH, SPATA6, PPFIA3, CIITA, PTDSS1, VASP, PRKACA, TRPV4, RPS6KA5, BBS9, ABCC6, NXN, CKAP5, SLC10A7, PAX8, DDOST, GIT1, GAMT, DPM2, AKT1, AQP7, BNIP3, STK4, REEP1, MRRF, MST1, LARS2, COG6, RAB14, CDKL5, BRAF, GHRL, TGFB1I1, HIPK2, XRCC1, ABCD1, PYCR2, PLEKHM1, ANG, SPOP, RCHY1, DKC1, IFNA7, GNPTAB, BCL2L12, HNF4A, TAF3, MACF1, RRAS, DHDDS, ALX3, SPRY4, TAF1, MAPK9, PNPLA2, GNAQ, PSMB4, SMAD3, GLP1R, LLGL2, NCK1, TRPM7, AFG3L2, GLI3, ST3GAL3, TFAP4, SGTA, IRAK2, DRG1, TNFRSF13B, C1QL3, SLC6A15, AFF4, FUT8, NPY2R, IL16, TAF2, HOXC13, GM2A, ATG5, RPS4X, NAGPA, TARDBP, SHB, IGFBP7, GUCY2D, TNIK, SLC6A4, BCL6, HSD17B6, ROCK1, B3GALT4, FOXC2, MARK4, INPP5B, FADD, CAV1, PPP3R1, CHRNA9, COL1A1, VPS4B, DOCK7, SAMD9, SERPINB8, ATP6V0C, AURKA, PPP2R2B, LAMA3, RBM8A, NAGA, SPAG9, NUP214, CBFA2T3, PPP1CC, TYRO3, VAMP8, EXOC1, PSMB2, IARS2, DLST, PTK2, SYNJ1, PPP2R1A, GHITM, MYSM1, TMSB4Y, PAK3, OR51I1, PUS7, CTSC, CNIH2, FPR1, TP53, SFTPD, LSM5, THBS4, MDM2, NTRK1, AVPR1A, FIP1L1, CDK5R1, RABGGTB, REPS1, PFN4, SORL1, GNG3, CENPF, DNAH1, RPS28, OMG, MRPS12, PLA2G6, CAT, PPME1, MRPS2, RHOA, VPS13C, PTGS1, TALDO1, BUB1, CYBA, MSN, PACSIN1, NCF2, ACBD5, CNTNAP1, MED25, NCF1, ACTB, LIG4, KCNK4, MAP1B, GSTP1, GSTK1, RBL2, MYOCD, TRNT1, PRPS1, EDEM1, OR4X1, SOD1, TBX6, MAFB, JUP, MRPS26, MBNL1, DGAT2, CANT1, RNF40, AXIN2, CHKB, WNT7A, TWSG1, CA11, MECP2, CCT3, INPP5D, IFT81, SHH, SLC34A3, TFR2, PCSK5, IL10, CAV3, MUS81, STT3A, BRIP1, EBP, NDP, TNFRSF13C, NOG, PHIP, RPL7L1, ATP2B4, PCCB, LGALS3, ARL4D, UBP1, SPN, PSMD12, VPS13B, PSD2, BMP2, IL1RN, FCF1, HMGCL, NSUN3, CNKSR2, MADD, CD40LG, PHKG2, TGFBR2, FOXP3, NOTCH1, NDUFA11, PYCR1, COLEC11, HBD, COL12A1, SLC6A8, CALCR, PEX14, BUB1B, PML, RPS18, EDA, NUPR1, AGPAT2, HIP1R, PPARA, GNAT2, ANKH, PIGO, SNX5, RAE1, LRBA, CBX7, UBE3A, PCSK6, RPS16, RHBDF2, FGFRL1, FEZ2, GCH1, BZW2, FBXO7, PLRG1, RIMBP2, NDUFA13, SMAD1, BMPR1A, ADNP, BAZ1B, NMNAT1, PRKAR1A, GLRX5, TSFM, RIC8A, TGFB1, KCNA1, L1CAM, AFAP1L2, KLHL13, TAX1BP3, DHODH, TRIP4, GSK3A, DHCR7, CXCL12, THBS1, ZIC2, UBE2T, ALDH1A2, HBA1, SLC18A1, NIPBL, TBCD, PPARG, EML3, TAS2R43, RERE, DOC2B, KCNS2, CASP8, BAG1, FLNA, MPZ, CBFA2T2, BCKDHB, MUC6, PSMC2, NDFIP1, PEX1, RPL18, SLC35D1, SOCS5, TTC12, STK11, AHNAK, RTTN, CCL3L3, NR3C1, MMP2, HSD17B4, DOC2A, ST6GAL1, IGFBP1, LGALS9, TWIST1, IL6, BMP5, SSU72, SSNA1, BIN3, TRPV2, HIF1A, KRT20, ACOX1, B4GALT5, NFIX, MTMR1, ELN, CASP10, NFKBIZ, OTUB2, CDK10, SLC25A24, PNKP, NUP107, OTX2, MATR3, PTPRK, ARHGEF2, FAM53B, MAD2L1, SCRN1, NBL1, TLR3, ATP1B3, ATP6V1A, GPAM, POF1B, FBXW7, ZDHHC4, UBB, CXCR4, PHC1, YIF1B, ZNF41, TGFB3, PSMB3, PERP, PSMD3, COG8, PRKAR1B, TPM4, PDK1, IL12RB1, LDLRAP1, GBGT1, PRKCG

Column: 12920_2022_1306_MOESM3_ESM.xlsx-GO_gene_sets_used_in_the_GSEA-Unnamed_126
Caption: Additional file 3. GO and KEGG gene sets used in the GSEA
Genes (1087): CDC20, SET, CRLF2, KRAS, ATP10A, TREX1, SDHA, TNFRSF14, TRMT1, USH2A, ECEL1, SEMA7A, TMEM9B, CAMK1, ZNF276, PPP1R9B, LRP6, TRAF7, MYD88, DHCR7, RRM2B, PAK1, B3GALNT1, POMGNT1, FZD2, TAL1, SAA1, FGFRL1, NFKBIA, ANXA1, LETM1, TJP3, GRB14, PPP3CB, OR1A2, PTGS2, PTK6, VAX2, NPHP3, ANGPT1, DHDH, SERPINB9, TAF7, NOG, NCOA3, ARHGAP4, FANCL, ACACB, ELP4, NUP188, SLC28A3, SLC9A7, NXN, STK4, PKN1, RHOA, SVIL, SMARCC2, MECP2, TRNT1, SLC16A2, AXIN1, OPRD1, ZNF703, STAC, TOX, GEMIN4, AMMECR1, KLF15, SLC6A1, NFKB1, NTRK1, KMO, SRPK1, SHC1, SLC25A26, RTN2, SMURF1, CDKL5, RNF150, ATM, DHX16, ZDHHC11, CLOCK, CDC73, MYO9A, CSTA, PLAG1, HMGA2, MPL, FREM2, FLI1, SLC25A4, NUS1, KIF3C, ITGAL, IRF4, TNFSF18, RHOB, ACADM, SERPINF1, HSPB1, CALR, CD36, ARFGEF2, ERRFI1, P4HB, PSMD12, UCHL1, GUCA2A, DYNC1H1, TRIM44, SCN5A, GATA3, DISC1, RAB8B, KIT, IRS1, PLA2G6, IL6ST, MAT2A, FSCN1, CAPN1, NSUN3, PSMD4, PDHX, CA9, DPM2, CALD1, HAVCR2, PIGB, CXCL6, TXN2, G6PC2, RPL11, OPTC, KALRN, PRKACA, TPRKB, GABRA6, PTK2, VCL, PAK3, SLC2A1, STRN, IFNGR1, TAT, KCNB1, VAMP2, SPHK2, DSG4, PTK7, DNAJB13, ZNHIT3, GLI3, GNPTAB, TNFRSF1B, DPAGT1, TBX3, ENPP1, COL1A1, RERE, KCNQ1, MRPL48, NF2, CTCF, RPS6KB1, UBE3A, OGDH, NCAPG2, VANGL2, CES3, PPAN, WNT11, INPP4A, MAPK10, STAM, BAX, ZNF335, GABRD, SIN3A, WHR1, MKRN3, BANK1, PARS2, DAPK2, TRAF3, SCN1B, ZC3H14, PPP1CB, EXOSC2, PIGL, ASAH2, ATP11C, RPL10, COLQ, KYNU, FTSJ1, GALNS, CDK5R1, GSK3B, DACT1, NLRP3, ANTXR1, TAF4, CD3D, UBE2J1, DDX56, PAFAH2, RAC2, DKKL1, NOC2L, GRN, MPV17, SLC13A1, FOXC1, FUT7, GNG4, CYB5R4, SOX18, RBM4, SH3BP2, MAPT, ROCK1, LIMA1, DOC2A, UBE2I, ZC3H12A, PPARG, RXRA, TAS2R45, STK10, CPT2, HS6ST1, LPL, MMP14, DNM1L, TMEM38A, SRGAP1, ITIH4, CHD1, MAP2K1, STC1, ABL2, CALM2, NCR1, SETD1A, MAP3K7, SMC3, MYH7, PHPT1, TPM2, ITPKB, SERPINB10, DGKD, TRPV1, MRPS16, PUS7, SEMA6B, EHHADH, GBA1, RAB11A, RAB3GAP1, SLC6A8, AMACR, UNG, SNX1, BCL2, HSD17B4, LTV1, ICAM1, SRCAP, PECR, FBF1, YWHAE, RPS7, UVRAG, MRPS35, PNPT1, MYOG, VPS11, CD38, PIK3CB, BTG2, ZDHHC7, LLGL1, PRKAG2, ATXN3, SPACA1, VDR, GNAI2, NCSTN, KRTAP27-1, MAPK8IP2, RPS2, MDK, OXTR, KCTD1, CBFB, ZMPSTE24, SLC25A24, PDPK1, EBF3, UFM1, PSMA6, PRDX6, WDR81, ADM2, PIK3C3, PDGFA, SPTB, KLF5, NSD1, ACTG1, SLC18A2, OBSL1, WNT7B, MUS81, ARRB2, RTTN, LEPROT, THOC2, TERT, ITCH, ALOX5, SRY, NR1H4, PML, SMN1, ERCC8, MS4A7, CRB2, RAB33B, PTPN13, RAPSN, MERTK, ARHGEF18, CLSTN3, FOS, C12orf57, ATAD3A, RPS29, SPTA1, RET, TFAP2A, RUNX1, PSMB3, RAD21, SLCO2A1, FBXW11, CTNNB1, GRPEL1, SH2D1A, NPHP4, LRP12, NDFIP2, SUZ12, ILF2, FZD5, GBE1, PGAP1, DTNBP1, NUDT1, PARP9, DOCK8, PRDM9, IL18RAP, TLN1, SRI, GPKOW, CARD11, WRN, SOCS5, TMEM101, PRPF3, OGG1, MCC, MAP1A, ONECUT1, PPM1D, LTF, TP53, AMBP, PEX11B, WIPI1, MBTPS1, ESAM, USP40, CSTB, VILL, MRPL33, DYNC2LI1, IGF1, PRICKLE1, NDFIP1, SLC34A3, DKC1, PACSIN3, SLC17A5, GPS1, RFX5, PRKAR1B, UBC, PICK1, TPR, RPS19, AEBP1, FANCD2, PEPD, GLRX, GHSR, GCH1, GLUD1, SLC6A11, GMFB, EDA, SOX10, ARL3, LIPC, FRMPD4, GGH, PPP2CA, PMM2, PLA2G3, RREB1, OR2L3, TCF7L2, BMP2, HOXD3, INSR, GRIK5, CDH20, P2RY1, TGFB1, ATP2A2, KIF4A, TUBB8, PANK2, RAB8A, ERCC5, FGF17, DIAPH3, FEZ2, UGDH, SMAD6, MYC, NFKBIZ, NHS, RAB23, IKBKB, NOTCH2, SYNJ1, TECTA, SFRP1, TRAM2, ARHGEF6, TSPO, GDF3, SLC6A9, AUP1, NUP93, PRKAR1A, TFRC, NRP1, PAX8, JMJD1C, ITGB2, PEX1, MRPL46, FLT4, OCRL, RNASET2, GNA14, CCR1, TBX18, PALM, MTM1, IARS2, RASA1, MSH6, LRRC8D, MFSD8, ALX3, SOS1, ZNF41, WNK1, ARHGDIB, ABCG8, PTPN2, PPME1, HLA-DMA, OAS2, MED25, TALDO1, ASB2, EML3, HOXA5, DNAJC10, PDC, ACSL4, HLA-DPA1, CDC26, SMAP1, FLNA, TIMM8A, RIF1, TMSB4X, HCFC1, NFASC, NEUROD2, GAS6, PTPRN, SOD1, P2RY12, THG1L, PEX7, CEL, FBXL4, MFAP1, HBG1, PRM3, KIF3B, PRPS1, IL15, IRF1, IQSEC2, TFIP11, PKD2, WDR19, DYNLT1, TMEM38B, FOXP3, DNAL4, PHOX2B, GNA11, NFKB2, ABCB6, WDR73, ITGA5, LRP1, JAK3, TRO, FOXB1, ARCN1, MCFD2, PDE4D, GATA2, SLC8A1, ADAMDEC1, ODAD4, GSK3A, IL11RA, LYN, PPIB, RPL5, COG5, TGFBR2, PPARA, FANCA, ARF1, KLF10, FOXC2, DLGAP2, JAK2, TGFBR1, PPP3CA, PSMD11, UBE3B, SNX6, BCORL1, CCL5, PTPN6, CUL7, PHKA2, ATP2B4, ELOVL5, CD3G, YTHDC2, PSMB4, MAD2L1BP, SMOC1, CERKL, PSMB5, KDELR2, SYK, CDKN2B, AKR1C3, RAI1, FXYD7, TUBE1, MYL2, RUNX2, PEX16, TGFB3, KRT6A, SLFN11, WAS, MRPL15, THBS3, ACO2, OR51I2, CHD7, RHEB, LEP, LMOD1, KLF7, SLC2A8, TFAM, CD19, COX15, PINK1, CREG1, MN1, HSPA1B, CTSC, MAPK3, IFT122, ARL6IP6, CXCL10, TWIST2, AHI1, PPARD, CLEC6A, CCL19, NDEL1, F13A1, BMAL1, ALMS1, SEMA4G, COL4A1, PHF8, ERCC4, RPS16, PBX3, MOCS1, VASP, ELOVL4, PDGFB, RAC1, POLL, GYS1, USP15, CCM2, CSDE1, UBA52, PLA2G7, UNC5C, ATP6V1A, TESK1, TREM2, FBLN5, ACADVL, ARSB, GUCA1C, HDAC4, PMAIP1, STXBP1, SPRY4, ACAT1, PYCARD, BAD, RAP2C, GUCA1A, MTHFR, ELN, RHOBTB3, MAX, CLEC7A, PKD2L1, PDGFD, BMPR1A, NONO, ZBTB11, WDR74, LAMA2, BCL11A, NKX2-6, DEK, ALAD, PSMD13, S100A12, CDC42, ARMC10, AMPH, PHF20L1, INSL3, AP4M1, PSEN2, PPP6C, SERPINE1, CCNB1, SOX6, FSCN3, PRC1, LDLR, RAF1, CUEDC2, ACHE, F5, CLDN14, MYOC, MEFV, CKAP5, HMGCL, PRNP, ITIH1, ASPM, FEZ1, POLR3A, COL7A1, MAD2L2, CDK5RAP2, PEX19, NPC1, RFXAP, YWHAG, USP7, IL12A, PTPN22, NF1, IRS4, ATCAY, ITGB1BP1, CDKN1C, BTK, VWF, POLR2D, SUMO4, C4A, NEFM, SDHB, DBNL, FBN1, CYFIP2, CA2, TAC3, LAMB2, MCM7, RNF6, CD96, HRAS, RPS27A, SMAD4, ZRANB3, GLP1R, NOS1, KCNAB2, STARD7, G6PD, HESX1, PSMD1, LIMK2, SPG7, SLC4A11, MCM6, ZNF516, SYNE1, GAK, IGFBP3, POLD2, BAG3, BNIP3L, DERL2, HNF4A, TSEN34, FBXO11, CTRB2, TSC1, PLOD1, FBXW7, TBCE, OSTM1, LMAN2L, OR5M9, TNC, AQP9, IFT54, TLR9, BRAF, TLE1, AMHR2, FDFT1, CPSF3, HLA-DRA, SEMA3F, STOX1, KIF7, JPH3, CPS1, MRPS24, FGD4, RCC2, SCD5, PSMC3, HBE1, KCNJ2, PCM1, CSPP1, PSEN1, IL10, MTMR3, KIAA0319, PFN1, ABL1, HTR2C, HEXB, PRPS2, EVC2, RPS17, DYM, MUC2, ATP2B1, SCP2, TRIB3, CAPN2, COG8, GDI1, COX10, ACOX1, TTR, PRKCD, FLNB, HHEX, FAS, STAT2, OPRM1, SBDS, MAFG, ASCC2, PEX10, KEL, FASLG, RAB41, SETDB1, TSLP, DPYSL5, PRG2, SMO, CACYBP, LRRC59, PPT1, EDN1, PRDM14, SMAD3, SEMA4C, HIPK2, DEPDC5, GPX1, RPS24, PLA2G4A, TSG101, GPR68, TYROBP, BMP6, EDNRB, ST3GAL1, PIGY, ATRX, MESP2, FBXL8, ACTN4, TASP1, HMBS, PRKCZ, SMARCE1, EIF4ENIF1, NFE2L2, DPF2, FYN, OR5D16, NPHP1, TSPAN6, P2RX4, DCTN1, ZCCHC9, RPL39, LGALS9, GRSF1, NDUFB8, FXYD1, DYRK1A, CD247, SLC12A6, TMOD1, PIGS, ZNF502, UBE2A, NSDHL, STOML2, COQ2, WAC, ERCC2, SH2B1, TBC1D23, SMAD2, RPA2, IMPA1, FKRP, ALDOC, MDM2, FZD9, KCNMA1, CSAD, PRKCQ, MTMR8, ARID1A, TWIST1, PRPSAP2, SMURF2, OTUB1, LEMD3, HBB, TLR4, PEX3, PARP6, HDAC3, SUSD2, TERF2, IL6, FANCG, NDUFS7, TBL1XR1, AP4E1, DNAI2, APH1B, DALRD3, CLEC12B, CSDC2, TESC, SLC25A12, IGLL1, HMX2, ZNRF1, IFI16, AP3D1, ING2, WFS1, B4GALT7, MTRR, PDE4B, IRF2, OR11H4, LATS2, SERPINH1, RANBP2, LMNA, BTRC, PRKAA1, PIGQ, SLC43A1, PRKD2, AP4B1, GYPC, TLR3, ZBTB2, AMD1, DAG1, IL7, ARHGEF2, KLF4, SFTPB, DYRK1B, SNRPN, NSUN2, BIRC2, ZFP36, PLXNA3, ASB3, DLD, LAMB4, SNAP25, MMP9, SHH, SDCCAG8, SMARCD1, PLCG1, SMAD1, GNGT1, IFNA8, GUF1, CLEC3B, DERL3, SPAST, LMAN1, LTK, SMPD3, LIPA, CACNB3, PRRT2, FBXO7, TMCO1, GPT2, DYNC1LI1, HORMAD1, TGFBR3, PPP5C, FKBP14, BAG5, PSME1, SLC2A3, RPS20, EBP, GNAT1, GNAZ, CCL25, SRF, PIGA, DLEC1, MME, ITGA4, EED, SMARCB1, LRP8, MRPL17, ATG5, SLC39A8, MTHFD1, BST2, TRAIP, HYAL2, DYNLL1, LAMA5, TRPV4, NBN, RPL36, SOCS3, KCNA3, STT3A, BRIP1, EIF2AK3, BBS4, ADIPOQ, CREBBP, PPFIA3, FLT3, ARF5, KLHL12, GRIN1, HLA-B, GNB1, AAAS, ZMYND10, PORCN, CANT1, PDE6G, SKAP1, NDN, PRKCE, INS, AKT3, PDK2, APOA1, LRRC56, TGDS, GTF2H5, SCO2, NCF4, ATP6V1E1, COX6A1, OPA1, SYMPK, GOLGA3, THRA, MAPK7, SLC11A1, TBC1D5, ZIC2, PSMD7, STAT1, TNF, CTR9, KCNJ13, PSAP, UBE2N, STAC2, MAPK1, RIT1, HTRA2, MPI, RPS26, SIAH2, PSTPIP1, RRAS, POLR1D, PAFAH1B1, PLCB2, TLR8
